Source: Rummagene, which extracts columns of genes from supplementary tables. Genes are given as human symbols even where the study used another organism, and not in the table's order.

Genes (7): PARP1 CCND1 CYP2R1 IRF4 NADSYN1 ATM MX2
Column: 1471-2407-13-160-S2.docx-0-GENE
Caption: (MAF) from HapMap CEU databases and the context sequence are provided in Additional file **2**  Additional file 2SNPs considered in our study and useful information. Gene location, selected SNPs and their location, context sequence, and aminoacid changes  Click here for file

Paper: PMC3704782
